Paper: PMC10804537
Gene lists read by software from the paper's tables and supplementary files (Rummagene). Names were converted to human gene symbols, whatever the organism studied; row order is not kept.

Column: 13000_2024_Article_1442.nxml-Table_1-Antibody
Genes (7): CD34 CD68 CDKN2A KIT MDM2 SMN1 STAT6
